Gene lists read by software from the paper's tables and supplementary files (Rummagene). Names were converted to human gene symbols, whatever the organism studied; row order is not kept.

Genes (5): C6orf47 BAG6 GPANK1 CLIC1 PRB3
Column: v1.xml-Table_1-Group; v1.xml-Table_3-Group; v1.xml-Table_5-Group

Paper: PMC13703324
